Paper: PMC6235015 (part 4 of 4)
Source: Rummagene, which extracts columns of genes from supplementary tables. Genes are given as human symbols even where the study used another organism, and not in the table's order.

Column: oncotarget-09-35676-s002.xlsx-Ranking_of_100_outlier_genes-Unnamed_1
Caption: In particular, TXNIP was the top outlier in our ovarian cancer cell line (HEYA8, **Supplementary Table 1**)
Genes (74): AFAP1L2, AOX1, ASAP1, ASNS, ASS1, BCAP31, BIRC3, CDCA4, CHEK1, CIP2A, CITED4, CXCL8, D2HGDH, DDIT4, DEK, DPYSL3, EHBP1L1, EMP2, ENC1, EPAS1, ERCC2, G0S2, GALNT2, H2BC11, HMGCS1, HOXB4, HSD17B2, HSPA1A, HSPA5, ID3, IL1B, IL6, JPT1, KDM4D, KIAA1671, KIF20A, KLF9, KLHL2, KPNA2, MAP3K5, MCM6, MDC1, MMADHC, MSH6, OAZ2, OSCAR, PCED1B, PHGDH, POGLUT3, PRSS23, PURA, RAD54L2, RASD1, RBM14, RCCD1, SEC14L1, SHISA2, SLC20A1, SLFN11, STIL, TFPI, THBS1, TIPE1, TMEM200A, TMEM44, TNFRSF21, TOP2A, TPM2, TXNIP, TYMS, UBE2K, UXS1, VRK1, ZIC1
